Source: Rummagene, which extracts columns of genes from supplementary tables. Genes are given as human symbols even where the study used another organism, and not in the table's order.

Genes (10): C2, C5, C7, RLN2, C3, C4A, C9, C12orf57, C6, HSPB8
Column: ANIE-64-e202514965-s001.pdf-28-Group; ANIE-64-e202514965-s001.pdf-37-Group

Paper: PMC12559469
